Paper: PMC12857287
Source: Rummagene, which extracts columns of genes from supplementary tables. Genes are given as human symbols even where the study used another organism, and not in the table's order.

Column: main.nxml-Table_9-Gene
Genes (5): CHMP2B NEDD4L DNM2 MVB12A RAB31
